Paper: PMC11435611
Gene lists read by software from the paper's tables and supplementary files (Rummagene). Names were converted to human gene symbols, whatever the organism studied; row order is not kept.

Column: vetsci-11-00428.nxml-Table_1-Distance_bp
Genes (8): BAG3 CCAR1 IGFBP3 MEF2A MIF MSH3 TGFB2 ZEB2

Column: vetsci-11-00428.nxml-Table_1-Gene
Genes (5): BAG3 E2F5 IGFBP3 MSH3 ZEB2
